Gene lists read by software from the paper's tables and supplementary files (Rummagene). Names were converted to human gene symbols, whatever the organism studied; row order is not kept.

Genes (36): SLC35D1, CORO2B, AKAP7, B3GNT2, CMTM6, GAS2L3, POPDC1, KMT2A, MORF4L1, DEPDC1, GLUL, GXYLT1, PI4K2B, CUX1, TM7SF3, DENR, GADD45A, DYM, EFCAB14, L3HYPDH, OCA2, CHIC1, RAB1A, DEPDC1B, MTARC1, PGRMC2, SLC44A1, SORT1, QKI, TCEAL1, CISD2, TXNDC12, ZC4H2, C14orf119, MLX, C1orf52
Column: pone.0120326.s012.docx-0-HGNC_Gene_Symbol; pone.0120326.s011.docx-0-HGNC_Gene_Symbol
Caption: t(4;11) patients (‘0’). Probe sets and HGNC Gene Symbols are listed in S10 and **S11**  Down-regulated genes in MLL-AF4 signature.(DOCX)  Click here for additional data file

Genes (14): TCF12, CHIC1, PI4K2B, C14orf119, GXYLT1, DEPDC1, MLX, CISD2, PRELID2, TM7SF3, KMT2A, CUX1, OCA2, DEPDC1B
Column: pone.0120326.s013.docx-0-HGNC_Gene_Symbol
Caption: models RS4;11 and SEMK2 (GSEA; NES = 1.67, p = 0.02; leading edge in **S12 Table**)  Leading edge of GSEA comparing AF4-MLL positive patients versus AF4-MLL negative t(4;11) patients using 58 AF4-MLL target gene probe sets.(DOCX)  Click here for additional data file

Genes (53): HLA-DPA1, UGCG, LGR6, C1orf52, ANKRD28, ABCC1, MLX, CMTM6, SORT1, LYZ, DEPDC1, FAM171A1, NADK2, B3GNT2, RAP2C, HLA-DQB1, TCF12, POPDC1, SIRT4, ARMH1, MTARC1, ZC3H6, GLYATL2, UHMK1, RPS6KA5, ZC4H2, TMIE, SLC44A1, EFCAB14, JAML, PI4K2B, RAB1A, PLAUR, CHIC1, HLA-DRA, CD53, LMO2, C14orf119, CORO2B, DENR, CCDC88A, TXNDC12, QKI, PPP1R16B, DYM, KMT2A, TM7SF3, L3HYPDH, SIAE, CISD2, HIPK3, CUX1, MS4A7
Column: pone.0120326.s010.docx-0-HGNC_Gene_Symbol
Caption: IDs, HGNC gene symbols, log-fold changes and p-values are listed in S8 Table and **S9 Table**  Differentially expressed genes in response to the repression of MLL-AF4 and MLL-ENL as compared to the siAGF1 control and the pulse control combined.(DOCX)  Click here for additional data file

Genes (37): PPIC, PLAUR, SRGN, SH2B3, JAML, MLX, HIPK3, CISD2, RAB1A, FOSL2, PI4K2B, SLC35D1, B3GNT2, KMT2A, PIP5K1B, QKI, ALOX5AP, CORO2B, SLC44A1, STAP1, LMO2, FOXP1, CUX1, CST7, LCK, RBM48, TXNDC12, HGSNAT, DEPDC1, GADD45A, UGCG, TVP23B, TCF12, PPP1R16B, C6orf120, DYM, ADAMTS17
Column: pone.0120326.s010.docx-0-HGNC_Gene_Symbol_1

Genes (21): TCF12, PPP1R16B, B3GNT2, CISD2, TXNDC12, ADAMTS17, PI4K2B, DEPDC1, CORO2B, JAML, SLC44A1, MLX, KMT2A, LMO2, DYM, RAB1A, CUX1, PLAUR, QKI, HIPK3, UGCG
Column: pone.0120326.s007.docx-0-HGNC_Gene_Symbol
Caption: = 1.95, p = 0.002 (Fig. 4B, dataset in S5 Table; leading edge in **S6 Table**)  Leading edge of GSEA comparing MLL-rearranged patients versus wild-type MLL patients using 57 MLL-AF4 target gene probe sets.(DOCX)  Click here for additional data file

Genes (12): PROM1, MYO6, PAX5, ZFR, CPEB2, REEP3, IGFBP7, CDK6, KMT2A, TCF4, HOXA7, RBFA
Column: pone.0120326.s009.docx-0-HGNC_Gene_Symbol
Caption: 5B. Probe set IDs, HGNC gene symbols, log-fold changes and p-values are listed in **S8 Table**  Differentially expressed genes in response to the repression of MLL-AF4 and MLL-ENL as compared to the siAGF1 control or the pulse control.(DOCX)  Click here for additional data file

Genes (35): ACSS1, HMGA2, CEP78, CDK6, NEURL1B, PROM1, SATB1, ABHD15, TMF1, PPM1F, BCL11A, MYO6, KAT7, PBX3, SERTAD2, TRIP13, HOXA7, HLA-DPA1, KMT2A, APBB1IP, CPEB2, RBFA, SRPRA, CABLES2, GUCY1B1, ESYT2, AFF1, SYNE3, ANO6, TSC22D2, STXBP5L, ADA, SPATA9, TCF4, ERG
Column: pone.0120326.s006.docx-0-HGNC_Gene_Symbol
Caption: after MLL fusion knock-down (NES = 1.95, p = 0.002) (Fig. 4B, dataset in **S5 Table**)  Differentially lower expressed genes in response to the repression of MLL-AF4 and MLL-ENL as compared to the siAGF1 control and the pulse control combined.(DOCX)  Click here for additional data file

Genes (32): AKR7A2, HEXB, LCN8, FOSL2, GREM1, MAP3K5, MRM1, MEIS1, NLRP3, MMP17, PCDHGC3, PROM1, CCN2, ADCY9, KCNK12, SOCS2, HOXA7, CLEC14A, BCL2, HOXA10, CDKN1A, RPL32, VLDLR, SERPINB1, HTRA3, CEBPA, FUT4, RUNX2, ZNRF1, STING1, CD93, HOXA6
Column: pone.0120326.s005.docx-0-HGNC_Gene_Symbol
Caption: enrichment scores (NES) of 1.92 and 2.11 respectively; leading edge in S3 Table and **S4 Table**  Leading edge of GSEA comparing MLL-fusion knockdown samples versus control samples using MLL-AF4 target genes from Krivtsov et al.(DOCX)  Click here for additional data file

Genes (29): TLR2, SNTG2, RAPGEF3, CENPC, NKX2-1, ATF3, WNT6, NTRK1, SEC62, ACAN, BSDC1, NALF2, SYN1, DNAH8, CYP26B1, PLEC, NR2F2, ICAM5, HOXD10, ULK2, CRCP, MTARC2, CDADC1, MYO15A, PDE10A, CLDN11, SLC6A17, RGS2, SOCS4
Column: pone.0120326.s014.docx-0-HGNC_Gene_Symbol
Caption: knock-down of MLL-AF4 and MLL-ENL (NES = 1.36, p = 0.03; leading edge in **S13 Table**)  Leading edge of GSEA comparing MLL fusion knockdown versus control samples using dataset from Stumpel et al.(DOCX)  Click here for additional data file

Genes (40): SENP6, SRPRA, TCTN1, TLR10, RGS2, HOXA7, CABLES2, NLGN4X, ABHD15, MYO6, KMT2A, ERG, CDK6, GUCY1B1, TSC22D2, TNS3, PTGER4, TRIP13, STON1, GLDC, ARID1B, TMF1, SATB1, AK5, MBNL3, PER3, ADA, PPM1F, KCNJ2, APBB1IP, HIVEP3, KAT7, GNAQ, REEP3, SLC12A8, CEP78, CPEB2, FCRLA, WARS1, AFF1
Column: pone.0120326.s003.docx-0-HGNC_Gene_Symbol
Caption: n = 9. All probe sets and gene symbols are listed in S1 and **S2**  Differentially expressed genes in response to the repression of MLL-AF4 and MLL-ENL as compared to the siAGF1 control and the pulse control combined.(DOCX)  Click here for additional data file

Genes (18): UBASH3B, ZEB2, JMJD1C, ADAM10, CPNE8, HOXA7, GALNT2, HOXA10, MEIS1, ERG, SUPT3H, TWIST1, TNRC18, CDK6, SENP6, PPP2R5C, PROM1, BCL7A
Column: pone.0120326.s004.docx-0-HGNC_Gene_Symbol
Caption: gene signature (normalized enrichment scores (NES) of 1.92 and 2.11 respectively; leading edge in **S3 Table**  Leading edge of GSEA comparing MLL-fusion knockdown samples versus control samples using MLL-AF4 target genes dataset from Guenther et al.(DOCX)  Click here for additional data file

Genes (68): TLR10, KMT2A, SERTAD2, CABLES2, TNS3, CRIM1, FAM3C, HIVEP3, TGFBR1, PER3, ESYT2, FCRLA, MED13L, SYNE1, ABHD15, GLDC, SENP6, GNAQ, TWSG1, FOXO1, ERG, ARID1B, PHAX, RGS2, KAT7, SLC18B1, GUCY1B1, SPTY2D1, LGALS8, CEP78, SAMHD1, MYO6, KLHL14, RABGGTB, APBB1IP, NMT2, SLC12A8, SATB1, NEURL1B, CD55, PTGER4, ACSS1, RBFA, TCF4, TCTN1, TMF1, SRPRA, STON1, ADA, CPEB2, REEP3, PROM1, C16orf46, PCCA, STXBP5L, PPM1F, GLG1, CDK6, SRGN, NLGN4X, WARS1, HOXA7, AFF1, KCNJ2, GRK3, AK5, MLLT1, TRIP13
Column: pone.0120326.s002.docx-0-HGNC_Gene_Symbol
Caption: (pulse control n = 9). All probe sets and gene symbols are listed in **S1**  Differentially expressed genes in response to the repression of MLL-AF4 and MLL-ENL as compared to the siAGF1 control or the pulse control.(DOCX)  Click here for additional data file

Genes (56): GLDC, TSC22D2, SCN3A, ERG, GZMA, PTGER4, ARID1B, STON1, ABCB4, HLA-DPA1, SENP6, GNAQ, HMGA2, NR4A2, ABHD15, SRPRA, HIVEP3, NLGN4X, AFF1, ADA, SLC12A8, KMT2A, WARS1, NUCB2, GUCY1B1, TCTN1, CDK6, ANO6, CABLES2, HOXA7, KAT7, PROM1, SYNE3, BCL11A, REEP3, LRRC27, TRIP13, PER3, CPEB2, ZFP36L1, PPM1F, GLG1, SATB1, TLR10, FCRLA, CEP78, SKAP2, TMF1, ARRDC4, MYO6, MBNL3, AK5, TNS3, APBB1IP, KCNJ2, RGS2
Column: pone.0120326.s002.docx-0-HGNC_Gene_Symbol_1

Paper: PMC4368425
